Gene lists read by software from the paper's tables and supplementary files (Rummagene). Names were converted to human gene symbols, whatever the organism studied; row order is not kept.

Genes (80): F11R, QSOX2, ITGAV, PTPRC, ECE1, SF3A1, S100A9, SS18, PSAP, TAB1, TCERG1, HGS, VEZF1, COXFA4, CD55, RBM26, POM121C, GLG1, RBM27, TGOLN2, ICAM2, GRN, NUP153, ELF1, TFPI, SAP30BP, ICAM1, CDC50A, PPP1R12A, SEC24C, IGF2R, PTTG1IP, UBAP2L, RAD23B, SLC3A2, ITGB1, SBSN, TAF4, CD59, GALNT5, SEC31A, GOLM2, NFYA, QSER1, ATXN2L, TAF6, JMJD1C, S100A7, TOX4, BSG, CALU, AGFG1, CD47, EWSR1, UBAP2, CD46, FRRS1, LAMP1, RPRD2, NUP62, CPD, CD63, MAGEC1, SEC24B, CARM1, NFRKB, NOTCH1, PLXNB2, ATP1B3, NUP214, ANTXR2, POU2F1, GNS, HCFC1, NCOA6, MEF2C, NUP58, CA1, SRGN, SF1
Column: 41467_2022_33854_MOESM4_ESM.xlsx-k562_mut-AGX1_NahK-Unnamed_1
Caption: ability of BOCTAG to selectively tag the (glyco-)proteome of cells transfected with NahK and mut-AGX**1**  Supplementary data 1

Genes (114): ENPP3, GYPA, APLP2, RBM26, CIC, MGAT2, TGOLN2, TTC33, JMJD1C, ICAM1, TMTC3, COL1A1, SF1, PTPRA, OS9, BST2, CTSD, KANSL3, KIAA0319L, PRKCSH, ARG1, TPST2, M6PR, FRRS1, PTPRC, AFG2A, UBAP2, QSER1, SS18, EWSR1, NUP54, NENF, CALU, ADAMTSL4, TFPI, SELPLG, PRCP, TNFRSF8, NUP62, PRRC1, JTB, PRRC2C, SLC38A10, ICAM2, BSG, GALNT2, IGF2R, PIP, NFRKB, UBQLN2, LRP8, TNFRSF1B, SDF4, ELAPOR2, GOLM2, ECM1, LAMP1, ATN1, RBM27, HEPH, CLEC11A, GLG1, SAP130, MAPK1IP1L, LAMP2, TXNDC5, GRPEL2, FAM3C, CD320, ANTXR2, MANSC1, NUP58, SLC3A2, POU2F1, GALNT5, CPD, MIA2, DIDO1, NUCB1, IRF2BPL, CRELD2, TPM3, MEGF9, MPZL1, ITGB1, SLC38A2, NUCB2, WAC, SEC24B, PSAP, LIN54, ST6GAL1, SUGP1, ATXN2L, TSEN15, SRGN, GOLIM4, NUP153, ELF1, TIMP1, LYSMD3, RAD23B, MIA3, CDC50A, CANX, SDF2L1, GYPC, POM121C, LTBP4, PHACTR4, CD46, ERP44, CD55, CD44
Column: 41467_2022_33854_MOESM4_ESM.xlsx-k562_mut-AGX1_NahK-GalNT2-BH-Unnamed_1
Caption: ability of BOCTAG to selectively tag the (glyco-)proteome of cells transfected with NahK and mut-AGX**1**  Supplementary data 1

Paper: PMC9596482
